Paper: PMC4740301
Source: Rummagene, which extracts columns of genes from supplementary tables. Genes are given as human symbols even where the study used another organism, and not in the table's order.

Column: mmc1.xlsx-ST1_MLandMCassocgenes_in_monocy-gene
Caption: Supplementary Table 1: Results of association analysis of gene expression in monocytes with the host ML ratio or monocyte count. Gene, predicting parameter, association statistics and annotation of subcellular location and whether a transcription factor is shown.Supplementary Table 2: Canonical pathways enriched amongst monocyte genes whose expression is associated with the ML-ratio from ingenuity pathway analysis.Supplementary Table 3: Upstream regulators of ML-ratio associated transcriptomic changes from ingenuity pathway analysis.Supplementary Table 4: ML-ratio associated signature enrichment amongst genes associated with other diseases.Supplementary Table 5: Genes with variants that are reported to be associated with TB disease susceptibility and the association between their transcript levels in monocytes and ML ratio
Genes (852): RXRB DPP8 GFOD2 GID8 TRIM24 TCN2 BKGD POLD3 GIMAP6 ZFYVE26 APOL2 GNA12 SASS6 BST2 CWC22 STX3 MSRB1 PELO PABIR2 PLD3 PANK3 FCRL3 VGLL4 IP6K1 NSF PLSCR1 MT2A C1orf210 PDE7A GZMA ITCH FLCN ANKFY1 IL27 GIMAP5 CASP10 STAT6 SLC7A1 ATP6V1E1 GLUL FCRLA KANSL1 ACOT7 MEX3D DNAJC5 C1orf56 C12orf43 ZNF641 CHMP2A MRPL1 AMACR PJA1 SLC26A8 GAK SLC25A4 CDK2AP2 NCK2 ZMAT2 MON1B CHTOP LPP MOB3A CD68 BTBD1 IRF1 INPP1 EVI2B MRPL27 PLAC8 AQR PGM1 TAPBP MRPL49 SCAMP3 CCDC14 PITPNB APOL6 ACADVL SEC14L1 TEKT2 SERPINB8 SLC25A10 ZBTB4 TMEM208 CIAO2B RIGI FCF1 SLC2A1 ATOX1 FPR2 TRIM37 ANAPC16 IFI30 VWA5A CMPK2 SERPINA1 DDX60 AHNAK SLC9A1 JAML OAS2 SYNGR2 FMC1 PDGFC MED8 HERC2 ZDHHC5 ARMCX3 HP L3MBTL3 C5orf15 RAB1A NFATC3 CABIN1 GATC CAPN15 REPS2 SP140 GZF1 SQLE MTCP1 SPHK2 FAM193B ADAMTSL5 CBR1 LMOD3 BCL2 SDSL GPR141 N4BP2L2 LAMTOR2 LBH TMEM18 SLC25A22 NIBAN3 MOB3C HNRNPM CDC42BPB MTX3 DFFA POLR1E SKP2 FXYD6 ITFG2 ITSN1 UPP1 SLC31A2 S100A6 LYRM7 KIAA0930 ZNF653 AGPAT3 BRSK1 ASCC2 MUC1 HEXIM2 DDX19A MAP7D1 GCLC CCDC50 ZNF398 NAE1 SMPD1 UBQLN1 NDST2 DHRS12 XRCC4 TMEM209 SELL ADPRH SNX27 PPID HNRNPAB SLC12A2 YME1L1 SLC25A28 CASP4 MCEMP1 TSTD2 RBCK1 SPTLC1 SRPRA TCF3 HNRNPUL1 RFWD3 DNAJC13 ARHGAP32 ARHGEF1 SYNCRIP SAP30BP PPP1R15B PIAS4 HSPD1 TPD52L2 PYCARD CSNK1D TBC1D2 S100PBP BPGM MYOF TRAFD1 TOR1B RAD23B IFIT1 ACTR1A CEP350 POLB SNRPB YRDC TSPO VAPA PARP12 IL6R HMGB1 MANF ZNF789 TRIM11 CD1E TUBGCP6 B4GALNT4 HACD3 SETD4 PAQR7 RPRD2 SPAG9 DCP2 PHF21A CSNK1E MRPL17 GRK5 YIPF1 CARD16 PARP6 CD96 MTARC1 FCGR2A EDARADD DUSP12 PARP9 TMEM140 CD79A SS18 RBBP7 RALB KCTD11 PHAX GPN2 MX1 KAT6A ERICH1 PHIP RABGGTB CARMIL1 VAMP2 PSENEN ROMO1 PCBD2 ATP6V1D FCMR RASSF6 FOXK1 P2RY13 SAMD4A GBP2 DDX60L ADAP2 MISP TLR5 SLC2A6 RSU1 VPS72 CMTR1 PNN RFTN1 SAMD9 PARP14 FGR HMGN1 DEFB1 ABHD2 UBE2L3 TLR8 PYHIN1 CCDC125 BATF2 MICB PIK3CG DYRK2 E2F4 MAEA ARHGAP30 GGCT ARCN1 FBXL20 URI1 RPIA GART PSMB6 CD3D RPL36AL MAP3K20 DESI1 PRRC2A ZNF318 AIFM1 RBM23 TIRAP TERF2IP CLEC4E MAD2L1BP RUNX1 UBE2L6 MARCKSL1 AUTS2 MUL1 ATG14 WDR33 NR3C1 PRKCH GPX8 XPO7 LENG1 SP110 GOSR2 CD82 TCERG1 HINT3 ZCCHC14 SCO1 VNN2 BZW2 PHYH RNASE4 HK1 PPARGC1B NOTCH2 OVCA2 TNFRSF14 SRA1 ZNF438 PLEKHA2 KLF12 PSMG1 STX2 MN1 EEIG1 SERPING1 NHLRC4 RSAD1 TMEM127 AGFG1 FKBP14 SCAF11 MCRS1 OAS1 STAM2 GLIPR1 CTNNA1 C6orf47 RAB4B ETS1 HECTD3 APEX1 MALT1 MCL1 TMED1 GATAD2B EOLA1 CNTRL BLZF1 SIRAL1 IL10RB SLC35E1 UPF3A RSAD2 RPS6KA2 ARF4 CDYL2 CD86 APEX2 FGD3 TRIM68 TINF2 PRRT2 ZNF598 DERPC NAB2 ATG4A S1PR1 NLRC4 ZFAND1 IP6K2 FAM209A B3GNT5 PITPNA LZIC SHFL RPP21 ABLIM1 INTU STOM DNAJB12 FLOT1 KAT5 FSD1 SCIMP ISY1 LMNB1 PRDX5 CD2 PES1 ISG15 RAI1 TATDN1 TOX2 ZNF791 IFI6 GNPDA1 ELOVL5 DHRS13 IFI27 JUND MTMR1 CXXC5 NGRN FCGBP STMN1 CMTM7 DYNLT1 GIMAP8 XPOT RAB11FIP1 SAMHD1 SKAP1 RTL6 CEPT1 RAB35 SOS2 GPT2 SLC27A3 SERPINB9 INTS14 VWA8 MX2 MTNAP1 SLC38A1 ARL15 COBLL1 SH3RF1 ROPN1L APBA3 MSRB2 RAB5IF SDCCAG8 DTNBP1 FAM53B GSDMA EIF4E2 SPTLC2 B9D2 CCDC88C SBK1 SNX11 EIF4G2 VAMP8 UBL5 PLCB4 SLC30A3 COX4I1 TRADD RAB7A RASSF5 HELZ2 CSNK2A3 APOL3 SQOR ACP4 NDUFA2 LILRB3 TIPARP TMPO TES NUP98 GCH1 STXBP5 DUSP16 TNFSF13B RRBP1 GMPR ING2 GUCD1 PARP10 IFT46 WDR59 SDHAF2 EXO5 EHD1 LCOR WARS1 TTC3 MTMR10 TREML2 JADE1 TMEM41A C5orf22 ARHGAP26 SRRM2 TTI2 ZNF20 RPL37A WWP2 CD163 MAP7D3 COMMD5 RAB31 S1PR5 PSEN1 TMEM268 CMKLR2 FANCL TIMM29 MRPL22 KYAT3 TRIM21 SDF2 GABBR1 TRAF3IP2 PLAAT4 UBAC2 KYNU ZNF69 AAMDC GDPD1 TSPAN13 IRF7 LNPEP HOMER2 ACSL3 GPR183 TFRC CEP85L CCL5 COX8A PSMB8 BUD13 KDM2B GTF2E2 UBA7 GPBAR1 CCNB1IP1 CDPF1 CHTF8 BAG3 TMBIM6 CPXM1 ANXA4 S100A8 TAF4B GBP4 BANP IFT27 MR1 ADAR USP13 SLC12A8 COPA PEX11B AIM2 IFNAR1 RHBDD1 SLX4 CDC42EP2 PHRF1 MLKL SZRD1 OCIAD2 BCKDK RTCB ARHGAP25 LILRB4 PRR19 SSBP3 ATP6V1H EMC6 STK38 ZBTB46 PDE8B UQCRQ AQP9 PLIN3 DDRGK1 MOB1A COA3 MFAP1 PTGS1 FAM13B ZNF74 ARMC8 SMCO4 PRRG4 PFKFB4 MT1F CD3E CDKN2B MLYCD BLOC1S2 JHY MAP4K5 PARD6A PICALM RNF144A AP1B1 DSC2 MYCBP2 TM2D3 SP100 NDUFAF1 R3HDM1 COPB2 ISG20 ZRSR2 EXOC7 ASAP1 EP300 SPG21 LIX1L TGFBR3 CARD6 CUL1 KLB BCL10 PSMB10 MAPK14 SDHAF4 LARP1B AVL9 PINX1 PPM1E ACVR1B STIP1 PPFIA1 CPT1A TMEM39A XAF1 KLLN DPP7 CCND2 CASP9 PDIA6 RAP2A STAC3 EAF1 ZNF2 TJP2 POLR1H PPP1R18 ST6GAL1 ERP27 DRAM1 CBL BLK CYBA OASL GHRHR TFIP11 FGFBP2 CXCR5 SLC11A2 PLEKHO1 ST3GAL2 SLC25A3 HAVCR2 SLC17A9 EFNA4 PTGDR2 SV2A RNF114 MMGT1 LUC7L3 HINFP FBXO6 CHRNA2 GM2A GIMAP4 TMEM115 WDR37 TM9SF1 ZC3H3 RAB40B IFI35 ADGRG1 NMT1 EP400 EVI5L CRK UFD1 ALCAM HGSNAT FOXC1 GLG1 SH3GLB1 EXT1 ZCCHC7 STRADA FYTTD1 TMEM150B IFITM2 LAT ANKRD22 ADPRS C2 DENND1A PML LRRFIP2 AP1S1 POLR2F DENND11 BEST1 CD8A POLDIP3 GLIPR2 AKR1A1 TOM1 TAP1 SMAD7 LSM10 IL15RA WLS NIBAN2 POLE4 ARRDC2 TRIM33 MBOAT2 ATF5 ERGIC1 RANGAP1 UBXN11 FRAT2 NHSL2 FKBP4 TTC9C VIPAS39 ITGAX KCNJ15 IFITM1 TRIM22 UBTD2 DRD3 SNX20 TRAF5 HPS6 GRIPAP1 GRN NFE2 LRG1 FAM32A DDX50 HSPA4 ANG NSMF EMILIN2 TBC1D9B SRSF3 HEATR5A RHNO1 LRRK2 EXOC6 DBP CAMSAP1 DNA2 PACSIN2 S100A11 MRPL35 CD300C TACO1 MAX ATE1 RIPK3 NDUFA8 CEP20 NEU1 EMC1 AFF3 ARAF IFIT3 SPRED1 MAGED2 NDUFB6 ITGB2 FNTB ZBP1 RTN1 RNF121 LASP1 GZMH HOPX MIA3 TARDBP SAMD9L ARGLU1 VAMP5 METTL13 FMNL3 PLSCR3 CD69 IFT52 HPCAL1 ZNF112 LHPP PHF11 SLC6A12 SETD6 MAPKAPK5 STX5 SDR39U1 USP14 PEX11G CXCR2 RMI2 SEC23B ACAD11 NCKAP1L AHSA1 FBXW7 STX17 ARL4C BATF F12 CD2BP2 SPRYD3 KIAA1958 TRIM27 CBLL1 DBNL MRPS30 RNASEL NCF4 CDC37 TLR4 GBGT1 FDXACB1 WDR1 SV2B ZNFX1 NT5DC1 PNISR SPOUT1 CD38 POMT1 ETV7 CLK3 CPPED1

Column: mmc1.xlsx-ST3_MLassoc_upstream_reg-Upstream_Regulator
Genes (141): IFNA17 IL10 RIGI MTF1 IRF2 TREM1 TCFL5 BCL3 TLR4 TBK1 PRKCA PIK3CB TLR3 BNIP3 PAK2 XBP1 ISG15 ETS1 SOCS1 SOCS3 MTOR EIF2AK2 BAG3 ANGPT2 CUL1 CEBPA MAOA RBM5 PIN1 FCGR2B FANCC IRF4 IL7 IL3 IRF1 CHP1 MAPK1 PRPF4 IRF9 PRKD2 BTG1 ZKSCAN3 STAT1 IL1RN DICER1 ERG OSMR NCSTN IFNA4 RBX1 H4C16 SCO2 SLA2 RNF216 VHL USP18 RUVBL1 CD40LG TGM2 SLC2A4 PSMC5 PSMA2 PAF1 SMARCA4 RAE1 TSC22D3 NUPR1 RB1CC1 IL17D HSF1 BTK IFNA7 DYNLT3 IFNA5 TP73 MEIS2 IKBKE IFNA10 ICAM1 IFNL1 IL6 NR1D1 TPD52 CXCL1 MSR1 ANXA1 PLAAT4 NEDD8 TAB1 CIP2A TXN IL13 IFNA14 NCR3 LY96 TNF IL32 CD14 PRDM5 NAPA STAT2 CD40 ASAH1 CNOT7 SKP2 ITGAL IFNG ERN1 PSMC4 IFNA6 NR3C1 PMAIP1 L3MBTL1 PSMD6 MAP3K7 IFNAR2 MAVS IL15 PRELID1 CCL5 RUNX1T1 SATB1 IRF3 IFNB1 ARF6 IFNA2 BRD7 EIF4A1 CAMP ATF4 BRD2 IFNA21 MYBL1 GAPDH SPI1 IL21 AGTR1 CD28 PRDM1 KMT5A LBP

Column: mmc1.xlsx-ST5_TBcandidategeneassoc-MLasso-TB_Candidate_gene_association
Genes (94): NLRP2 NOS2 CR1 FUT1 CYP2C19 HSP90AA1 IL10RA NOD2 TLR9 CASP1 HP TLR2 IFNGR1 CD209 CCR2 IL17F CISH IRF8 CD14 AKT1 IFNG MRC1 NFKBIL1 CD1A TLR8 DEFB1 LY96 BTNL2 TLR6 SIGIRR EREG APOE SLC11A1 C3 IL18 LTA4H CCL5 IFITM3 CCR5 SP110 MIF TGFB1 TLR1 TNFRSF1B PTX3 FCGR2A IL1R1 ABCB1 PRKN CXCL12 CXCL8 SLC40A1 MC3R MICA IL6 CTLA4 CCL3L1 TNF FCGR3A TCIRG1 CCL2 TIRAP CARD8 IL12RB1 MYD88 MMP1 P2RX7 G6PD HSPA1A TAPBP CXCL10 IL1B CTSZ MBL2 NR1H3 VDR PACRG CTDSP1 TLR4 SFTPA1 CD40 CYP3A5 TLR10 TST IL2 IRF1 NAT1 MMP9 IL4 ALOX5 MCL1 PTPN22 MARCO IRGM
